Paper: PMC5856557
Gene lists read by software from the paper's tables and supplementary files (Rummagene). Names were converted to human gene symbols, whatever the organism studied; row order is not kept.

Column: pnas.1721899115.sd03.xlsx-Fig_3a-Unnamed_0
Genes (12): CD38, NECTIN1, ANPEP, PDGFRB, NCR3LG1, CDCP1, EGFR, CD59, INSR, ROR1, ICAM1, PTK7

Column: pnas.1721899115.sd03.xlsx-Fig_S9-total_uniquely_mapped_reads
Genes (42): KIT, PDGFRB, EGFR, RYK, PTK7, EPHA4, LTBR, NTRK3, FGFR4, EPHA5, NTRK1, CDCP1, INSR, FGFR2, ANPEP, CD38, FLT4, TEK, EPHA7, MERTK, NT5E, TIE1, DDR1, NTRK2, RET, EPHB3, NCR3LG1, EPHB6, EPHB4, ROR2, EPHA6, ROR1, PDGFRA, EPHA10, AXL, FGFR1, CSF1R, EPHA3, FLT3, EPHA8, TYRO3, KDR

Column: pnas.1721899115.sd03.xlsx-Fig_S9-Unnamed_1
Genes (38): ROR2, EPHA6, EPHB6, FGFR1, NTRK3, EPHA10, CDCP1, NCR3LG1, KIT, NTRK1, FGFR4, CD38, RYK, EPHA7, PDGFRB, ANPEP, RET, PTK7, ROR1, TYRO3, LTBR, FLT3, CSF1R, NT5E, EPHA3, INSR, NTRK2, FGFR2, EPHB3, EPHA5, AXL, EGFR, TIE1, PDGFRA, EPHA8, EPHB4, DDR1, EPHA4

Column: pnas.1721899115.sd03.xlsx-Fig_S10-Unnamed_0
Genes (38): PDGFRA, EPHB6, MERTK, DDR2, KIT, MST1R, PTK7, INSR, EPHB3, MET, EPHA4, EGFR, PDGFRB, TEK, RYK, ROR1, EPHA7, EPHA6, CD38, FGFR4, FGFR2, AXL, RET, DDR1, FLT4, EPHA8, KDR, TIE1, TYRO3, EPHA10, EPHB4, EPHA5, FLT3, ANPEP, LTBR, CSF1R, NCR3LG1, CDCP1
